Paper: PMC10303849
Gene lists read by software from the paper's tables and supplementary files (Rummagene). Names were converted to human gene symbols, whatever the organism studied; row order is not kept.

Column: 13059_2023_2985_MOESM4_ESM.xlsx-ReMap-TF; 13059_2023_2985_MOESM3_ESM.xlsx-Sheet1-DanQ_model
Caption: [78, 82]. The ChIP-seq data for the 350 mouse TFs were downloaded from ReMap [**4**]  Additional file 4. Datasets used in this study
Genes (350): ADNP, AHR, AR, ARNT2, ASCL1, ASCL2, ATF1, ATF2, ATF3, ATF4, ATF7, ATOH1, BACH1, BACH2, BATF, BATF3, BBX, BCL11B, BCL6, BHLHA15, BHLHE40, BHLHE41, BMAL1, CDX2, CEBPA, CEBPB, CEBPD, CEBPE, CEBPG, CLOCK, CREB1, CREB3L2, CRX, CTCF, CTCFL, CUX2, DDIT3, DLX1, DLX2, DLX3, DLX5, DLX6, DMRT1, DMRTB1, DUX4, E2F1, E2F3, E2F4, E4F1, EBF1, EBF2, EBF4, EGR1, EGR2, EHF, ELF1, ELF5, ELK1, EOMES, ERF, ERG, ESR1, ESR2, ESRRA, ESRRB, ESRRG, ETS1, ETS2, ETV2, ETV5, ETV6, FEZF2, FLI1, FOS, FOSB, FOSL1, FOSL2, FOXA1, FOXA2, FOXA3, FOXD3, FOXG1, FOXH1, FOXJ2, FOXK1, FOXL2, FOXN1, FOXO1, FOXO3, FOXP1, FOXP3, GABPA, GATA1, GATA2, GATA3, GATA4, GATA6, GFI1, GFI1B, GLI1, GLI2, GLI3, GRHL2, GRHL3, HAND1, HAND2, HES1, HES5, HEY1, HEY2, HIF1A, HLF, HNF1A, HNF1B, HNF4A, HNF4G, HOXA13, HOXA9, HOXB4, HOXB5, HOXC10, HOXC9, HOXD13, HSF1, HSF2, IKZF1, IKZF2, IKZF3, IRF1, IRF2, IRF3, IRF4, IRF5, IRF7, IRF8, IRF9, ISL1, JUN, JUNB, JUND, KLF1, KLF3, KLF4, KLF5, KLF9, LEF1, LHX1, LHX2, LHX3, LHX6, LMX1B, LRRFIP1, LYL1, MAF, MAFA, MAFB, MAFF, MAFG, MAFK, MAX, MAZ, MEF2A, MEF2C, MEF2D, MEIS1, MITF, MSGN1, MTF1, MXI1, MYB, MYBL1, MYC, MYCN, MYF5, MYOD1, MYOG, MYT1L, NANOG, NEUROD1, NEUROD2, NEUROG2, NFAT5, NFATC1, NFATC2, NFE2, NFE2L1, NFE2L2, NFIB, NFIC, NFIL3, NFKB1, NFYA, NFYB, NFYC, NKX2-1, NKX2-2, NKX2-5, NKX3-1, NKX3-2, NKX6-1, NPAS4, NR1D1, NR1D2, NR1H2, NR1H3, NR1H4, NR2F2, NR3C1, NR4A1, NR5A1, NR5A2, NR6A1, NRF1, OLIG2, OSR1, OTX2, OVOL2, PAX3, PAX5, PAX6, PAX7, PBX1, PDX1, PGR, PHOX2A, PITX1, PKNOX1, POU2F1, POU2F3, POU3F1, POU3F2, POU5F1, PPARA, PPARD, PPARG, PRDM1, PRDM16, PRDM4, PRDM5, PROP1, PROX1, PTF1A, RARA, RARB, RBPJ, REL, RELA, RELB, REST, RFX1, RFX2, RFX6, RORA, RORC, RUNX1, RUNX2, RUNX3, RXRA, SALL1, SALL4, SATB1, SATB2, SHOX2, SIM2, SIX2, SIX4, SIX6, SMAD1, SMAD2, SMAD3, SMAD4, SNAI1, SNAI2, SOX10, SOX11, SOX13, SOX15, SOX17, SOX2, SOX3, SOX30, SOX4, SOX5, SOX6, SOX9, SP1, SP3, SP5, SP7, SP9, SPI1, SPIB, SREBF1, SRF, STAT1, STAT2, STAT3, STAT4, STAT5A, STAT5B, STAT6, TAL1, TBR1, TBX19, TBX20, TBX21, TBX3, TBX4, TBX5, TBX6, TCF12, TCF3, TCF4, TCF7, TCF7L1, TCF7L2, TEAD1, TEAD2, TEAD4, TFAP2A, TFAP2C, TFCP2L1, TFE3, TGIF1, TGIF2, THAP1, THAP11, THRB, TLX1, TRPS1, TWIST1, TWIST2, USF1, USF2, VDR, VSX2, WIZ, WT1, XBP1, YY1, ZBTB11, ZBTB16, ZBTB17, ZBTB2, ZBTB7B, ZFAT, ZFP57, ZIC2, ZIC3, ZKSCAN1
